Gene lists read by software from the paper's tables and supplementary files (Rummagene). Names were converted to human gene symbols, whatever the organism studied; row order is not kept.

Genes (35): LGALS3BP, PDZK1, PSMB9, SLC24A3, SNAI2, GREB1, AMIGO2, DCPH1, SLC27A6, HLA-B, SCUBE2, PGR, MGP, ABCG1, CXCL12, CSTA, TFF3, RAB31, TFF1, MPPED2, HLA-C, IGFBP3, GEM, SLC4A2, EPHX1, WLS, IGF1R, GFRA1, SERPINA3, ADGRE1, PSMB8, KCTD12, AREG, NPY1R, BSG
Column: peerj-09-12202-s006.xls-The_list_of_37DEGs-TIMP2
Caption: 37 DEGs  Click here for additional data file

Paper: PMC8555508
